Paper: PMC13753672 (part 4 of 61)
Source: Rummagene, which extracts columns of genes from supplementary tables. Genes are given as human symbols even where the study used another organism, and not in the table's order.

Column: PTR-40-6154-s001.xlsx-Sheet1-Unnamed_9
Genes (448): ADAMTS6, CLN3, SLC18A2, NOTCH3, ITGBL1, ACSL3, COL11A1, ARHGEF15, KRT7, PREX2, CCDC17, CXCL10, FNDC1, DDIT3, FBLN5, ZAN, OASL, SLC5A5, RSAD2, CNTD1, P4HA1, RUNX1T1, ECM2, INHBA, CDON, ZKSCAN3, MYL9, ARSJ, MECOM, L1CAM, DCN, HAS2, FN1, PLEKHA4, PTK2B, USP18, TMSB4X, SLC7A5, TRAF3IP3, PPL, H2AC11, SLC16A4, COPZ2, ACTA2, IFIT3, LNX1, PHYHIPL, FHL1, HYAL1, ADAMTS1, ODAD1, AK5, TCEA3, PLAC1, FZD5, PIEZO2, DUSP15, IL1RN, SPACA6, APLNR, SCN7A, LUC7L3, MAST1, ABCA4, RASSF4, ACOT11, TM6SF1, GAS2, APOD, TTYH1, SLAMF8, DENND2D, LPAR4, CDHR1, IRAG1, SERINC4, PCDHGA12, PLCB4, ASS1, MX1, ALOX5AP, MORC4, PHF19, MCAM, FST, REEP1, ANGPT1, CBLN3, ZBTB4, FAT4, CREB5, TNC, RAB30, SLAMF9, TBX6, OAZ3, CEP112, STARD10, ATP1B2, WDR38, SYN3, GASK1B, TMEM95, CCN4, HOXA3, DNAAF3, KYAT3, SORCS1, PARP14, SPRY1, H2BC6, IFI44, ANKRD1, CPED1, IGF2, GPR85, ARHGEF9, DDX60, MFAP5, RTP4, FXYD1, NPFF, OAS2, CAV1, JAG1, FBN1, TNFRSF25, CD46, SEMA7A, STAT1, MN1, GPR35, CARNS1, KIF5A, DGKI, ZBP1, ARNT2, H2BC8, STAT2, ANKRD37, PNMA1, RNPC3, LRRC17, TMEM236, H3C4, NLRP2, OGN, TUBB2B, HACD4, KIRREL3, HSF2BP, CAMK1D, GULP1, DQX1, KRT13, TAGLN, TNFAIP6, GARIN1A, LGI4, GADD45B, IZUMO4, CFAP251, ACSS2, PRUNE2, SV2A, UTP14C, ITGA1, HMGCS1, BCL11B, POSTN, IRS1, FSTL1, EPM2A, WDR72, PLAU, MAGI3, H2AC8, CLDN9, DNM3, TBXA2R, SEMA4G, F2RL1, MFAP4, EFCAB3, COL5A1, VIM, OPN1SW, GPER1, GPC3, HAS1, ALDH1L2, AMT, HID1, SCN2A, PAPPA2, NOVA2, XAF1, ATP6V1G2, IFIT1, ADD2, MARCKS, SH3TC2, PHYHD1, DPYSL3, AHR, KCNRG, GBP3, ASPN, GSTT1, MSANTD1, PARP16, SMIM40, ADGRG6, CDH23, COL5A3, AP3B2, EPHB6, PTN, CDKL2, PDE4D, CDO1, TLCD3B, DCHS2, ACTN3, NFIB, XKRX, CLK1, ABCB11, COL28A1, NPR3, MUC2, KLF8, THY1, CALML4, PPP1R3C, ZFR2, NCALD, ABCC12, PCDH18, MX2, CD248, WNT10B, SUSD2, TGFBR3L, ABCG4, TBX15, AFAP1L2, PRR33, CYP27B1, SERPING1, H2BC9, DBT, RBM47, RBMS3, COL20A1, DLC1, LURAP1L, RUBCNL, ADCY1, PAPOLB, ACTA1, SPON2, VAMP2, STX1B, DOC2A, ACTG2, GFRA1, H2AC6, ADAMTS5, H2BC4, THSD7A, TSC22D3, COL1A2, CORO2B, AXDND1, TIMP3, LMOD1, GLIPR2, AIF1, HDC, TLR1, NPNT, CLEC2D, ABI3BP, GIPC3, SMARCA1, SFXN2, ARHGAP29, EFHC1, FAM135B, H1-4, CCDC169, APOBR, OGT, MAN2A1, FAM107A, GBP7, RGS11, COL3A1, SLC27A3, PRKCZ, FMOD, GBP4, LIMS2, NEXN, H4C11, EMC9, LAMB3, HGF, GPR162, ZFPM2, VEPH1, DHX58, PKIA, PILRA, IKZF2, CHRD, TNMD, GGT7, TNFRSF18, FUBP1, TRIM69, MEGF6, PROKR1, LCAT, COL5A2, LRRC55, UPK3B, GGT6, CYP2S1, TRPV2, FAM20A, LRCH2, UNC13C, PDE1C, KCNN3, GPHA2, WFDC12, MSS51, NTRK3, NPAS3, KCNK3, CNGB1, VGLL3, YPEL4, KRT83, COL1A1, APLN, KRT15, CELF3, IQANK1, ISLR, TDRKH, NOX4, EEF1AKMT3, LOX, H1-3, MTSS1, CCDC62, PDZK1IP1, ERO1A, CHMP4C, CALHM5, AOC3, OMD, NDRG1, PIWIL2, LCA5L, ISG15, CYP11B1, PLA1A, ITIH2, FHL2, FXYD3, ZMAT1, CRIP1, LRP2BP, SAMD9L, LARS2, LRRC27, ECSCR, TMEM184A, TLR6, TRIM17, ADAMTS16, PHEX, OSR2, STX11, PRSS27, KRT81, GNG2, PSD4, GPC4, RASL11B, OXCT1, SORBS2, SFMBT2, SFRP2, MYLK3, ABHD18, CCL5, CLDN19, DGKA, IRF7, KIF21B, ULBP1, BCORL1, LAG3, CAV2, DUSP23, ABCA9, GDPD3, PCDHGB6, PDE8B, SH3BGRL, SLC35G2, GRIA1, KRT19, CMPK2, NCAM1, RGS2, MEDAG, NPC1L1, MBLAC2, LFNG, PPP1R3B, DHRS9, ZFC3H1, CNGA2, TG, P4HA2, HERC3, NUAK2, PI16, PLAG1, FAM13C, RNASE10, MT-ND6, VCAN, RINL, IGIP, TSPAN32, ADAMTS12, BTBD6, PROX2, MAP1B, IGF1, OSR1

Column: PTR-40-6154-s001.xlsx-Sheet1-Unnamed_10
Genes (362): NAV3, OBSCN, SERPINB2, ELOVL4, PRTG, DUSP2, UFSP1, ENTPD5, DRC9, GSTA1, PKP3, PRKAR1B, GSTA2, IER2, PRG4, BPIFC, EEPD1, PPARG, SLC1A2, PLET1, GRHL2, DNASE2, CHD1L, PGD, SLC35F1, WFDC3, SPTBN4, ASB4, HMGA2, PRSS35, LIF, MFSD6, GDNF, GLYAT, ATP8A2, IL33R, CXCL5, CPT1A, CSRNP1, LRRC24, SRXN1, RAP1GAP, GRHL1, OIT3, CTSL, TUBA4A, CCL2, PTPN22, DNPH1, SLC16A11, HTATIP2, MEP1A, ARHGAP44, SPRR2B, IL4R, FBXO2, PITPNC1, GPATCH3, FPR1, IL6, FRAT2, SEMA5A, AOX1, GSTM1, PTPRN, NQO1, PDK4, IL1A, HAVCR2, OLFM1, TXNRD1, NKAIN1, PHOSPHO1, NEURL3, GREB1, SLC5A6, RASGEF1B, SSTR5, NR4A1, PLIN2, ASGR1, MMP8, WFIKKN1, KLF11, PLA2G4A, ABI3, SLC10A3, PDE1B, SLC20A1, KLF5, BDKRB1, GCH1, KCTD19, FER1L6, DGAT2, CCR1, MMP3, ASIC1, SLCO4A1, ALOXE3, SLC7A11, WFIKKN2, CYP1A1, KRT14, SBK1, TBC1D2, ATP8B4, ANGPT2, FTL, CHD7, SPRY4, CSF2, RNF128, ADH7, SERP2, CCL7, GSTA5, TCF23, PSMB3, SAA1, TGM3, JUNB, FLCN, KCNJ15, FTH1, KLK9, BLVRB, NLRP10, PTGS2, PHLDA1, UPP1, MMD, SYN1, PCOLCE2, SNTA1, FLRT3, CCNO, CD68, UBC, SLC39A4, FLVCR1, TTLL7, KANSL2, TMEM179, USP50, DNAH6, NHP2, LRP8, DEPDC7, CYTH4, ID1, ELFN1, STEAP4, ASTN2, SLC20A2, SLC11A1, HPDL, MFAP3L, ITGB7, B3GNT3, BPGM, KRT17, ESD, SYN2, PEX11A, VGF, NECTIN1, ALPI, GSTA4, CFAP161, RBM38, CAT, LVRN, TAFA5, DUSP3, MARK1, HSPA4L, EGR2, EID3, TIGIT, KLK10, APOB, GDA, FOSL1, SELP, SMAD7, CDCP1, COPRS, BRICD5, SHTN1, TALDO1, MMP13, EREG, SLC16A5, FAIM2, ORM2, FAM110C, ABCB6, SLC40A1, SLC66A1, EGR1, PRAM1, CD14, EEF1A2, AGRP, GSR, CYFIP2, CCL8, KLHL21, RGS4, PLB1, SLC48A1, NLRP3, PRDX1, CSF1R, HMOX1, TCN1, TENT5C, CYB5A, CCN1, CYP26B1, KLK6, ETV4, NGEF, DNAJB13, CD300A, THRB, LRRC8D, KRT5, CD93, IL18R1, ZXDA, BCL2L15, DNAJC12, ATP13A4, BDKRB2, ITGB2, TLR4, IL12RB1, DLGAP1, TWIST2, GLA, FGF23, PADI2, NGF, NR1D2, SLC15A3, COL14A1, GPR137B, PLIN4, IER3, CALR3, GP1BA, KRT76, ID2, OLR1, MMP10, LRP4, GPC1, TNS4, PDE2A, EEIG1, CFAP184, LGR6, TNNT2, SLC25A5, GSTA3, NLRC3, IBA57, ANGPTL4, FEN1, LIPE, PLAUR, UAP1L1, CXCL1, IL36G, GCLM, ALPL, ARC, LAYN, PTGS1, HMGA1, PABPC1L, NOS2, PROCR, RELT, FGFBP1, SRCIN1, STC1, ZFP36, EPS8, SQOR, GSTO1, CTSW, MAMDC2, CBR3, KRT16, SERPINI1, NR2F6, TNFRSF21, DMKN, OSGIN1, ATP8B3, DPP7, GBE1, ABCC4, ADGRA1, ADGRF5, RAPGEF5, LAMC2, RAB20, PRR7, SERPINE1, GIPC2, PIK3R5, SHANK2, BTG2, SLC22A5, PLK3, EPB41, EGR3, VNN1, HSPH1, CADM4, ACSBG1, FOXF2, ABCC1, HMGCS2, MYO16, PRRG4, MREG, DYRK3, IL18RAP, ALDH3A1, CD300LB, UGT1A1, GSTO2, PLCB2, GCLC, ABCC2, XDH, HSPB8, RNF183, DUSP4, GDPD1, PSCA, TECTA, DNMT3L, EHF, SYT7, CD24, NRXN2, DUSP9, DUSP6, FOS, SLC22A23, B4GALNT3, GSDME, DUSP1, ANGPT4, RND1, LRRC8B

Column: PTR-40-6154-s001.xlsx-Sheet1-Unnamed_11
Genes (529): WFDC12, AMT, PRSS53, FAM227A, PYROXD2, GLP2R, ITGA11, H1-3, ITGBL1, H2BC9, VAMP2, LAMB3, HACD4, GIPC3, H2AC11, CHRD, IFIT1, TBXA2R, COL28A1, ECSCR, TGFBR3L, TRPV1, DDO, UTP14C, GRAMD1C, GPR137C, CLEC2D, MMP28, ADGRE5, TLR6, CREB3L1, HID1, GPC4, SPOCD1, EPM2A, CMPK2, KRT19, TRIM7, TNNI3, PKNOX2, KIRREL3, DCHS2, TPPP3, APOD, SYNM, GGT7, CCDC62, AK5, PARP16, LMOD1, PCDHGB4, L1CAM, UPK3B, LRRC4C, PROB1, TMEM44, FAT4, RINL, LGI4, NPR3, SLFN5, LOX, CAPNS2, DENND2D, KIF5C, WDR72, XAF1, USP18, RNASEL, OGN, CRISPLD2, APOBR, NTRK3, TAGLN, TBX15, LURAP1L, PLA2G4B, SORBS2, MFAP4, IRS1, DNM3, LARS2, ITIH2, FAM107A, LCAT, PDE3B, RASSF4, PRSS27, LPAR4, CPED1, CD74, ADAMTS5, NRBP2, STX1B, ANKRD37, FZD5, CAV1, PNMA1, CALCRL, ANXA6, BCL11B, KYAT3, AOC2, P4HA3, GADD45B, FNDC1, TMEM132B, H4C1, IFI44, SVEP1, LPCAT2, ACSL3, HAS1, PDGFRL, NOTCH3, ACTA2, GBP3, ASS1, ABI3BP, CD248, CTSO, S100A11, VGLL3, SULT1A1, OASL, IKZF2, TNNC1, CFAP46, PLAC1, NOX4, PIWIL2, TRPV2, PDE1C, STAT1, ACTG2, MSANTD1, SMARCA1, CCL5, SERINC4, TRIQK, ZAN, ZFR2, CFAP100, ADAMTS1, FXYD1, PTK2B, P4HA2, IL18, DCN, PIPOX, GATA3, CYP2S1, FAM135B, IGF1, H2AC6, RSAD2, IFIT3, TLE2, TMEM240, MEGF6, STARD10, ARHGAP29, TRAF3IP3, COL2A1, OPN1SW, NREP, LAMA5, ABCA4, ACTA1, CDON, TRABD2B, PRUNE2, ABCB11, MX1, KLHDC8A, CSDC2, FMOD, COPZ2, DGKI, LRRC17, TM6SF2, MERTK, AFAP1L2, NCAM1, IRAG1, SERPING1, RAB40B, CDHR1, SSC5D, TBX6, SH3TC2, CORO2B, RTL1, PLAT, GDPD3, P4HA1, NECAB3, CNTD1, DLK1, GPER1, GSTT1, PCDH18, ATP2B4, WDR38, PROX2, CLDN19, NLRP2, PREX2, MAGI3, COL1A2, FSTL1, RUNX1T1, IGIP, FAM13C, VIM, SNX32, COMP, TIMP3, MEDAG, SYT13, NHSL1, GLIPR1, GPC3, SLC16A4, PLEKHS1, NPNT, RNF213, FAM161A, OAS2, PAPSS2, GREM2, TNFAIP6, ASPN, SLC5A5, ANKRD1, SFMBT2, SLC16A3, ARHGEF9, ADAMTS12, RASL11B, GULP1, PDZK1IP1, PNLDC1, C1QTNF12, ZFC3H1, ULBP1, PWWP3B, LIMS2, ESR2, RGS2, PHF19, XPNPEP2, PAPOLB, GBP7, ENOX1, AACS, CNGB1, MARCKS, NUAK2, FAM20A, PCDHGB6, PAPPA2, DHX58, GPR35, ARMC2, ABCG4, CYGB, PILRA, CABP1, AOC3, HERC3, FST, PDK1, ADAMTS9, CALML4, H2AC18, OSR1, DHRS9, DDX60, STAT2, KCNK3, DUSP23, ZKSCAN3, OMD, FN1, SFRP2, SPACA6, PITPNM3, DLC1, OAZ3, PKP1, FADS3, CLN3, SPRY1, GBGT1, UNC13C, ARHGEF15, YPEL4, ITGA1, KIF21B, ATP6V1G2, SLC35G2, COL20A1, HSD11B1, CCN4, ADGRG6, LAG3, DNAAF3, LNX1, WNT10B, GJB5, COL6A2, ADAMTS16, PRCD, MAPK12, MYL9, TAS1R2, ABCC12, AIF1, CCDC17, ZFPM2, TSPAN32, ECM2, KRT83, TSPYL4, PROKR1, ADD2, GRIA1, H3C2, GPHA2, ARSJ, TMEM184A, H2BC21, FZD2, JAG1, PI16, ISG15, MFAP5, ERO1A, OXCT1, COL3A1, PRSS23, SUSD2, TRIM69, SPON2, GAS2, CDO1, PLA1A, ISLR, NCALD, GLIPR2, EFHC1, MUC2, CRIP1, HTRA4, PLXNA4, TLCD3B, PLAU, IFITM1, TNMD, PKIA, CALHM5, RNASE10, THY1, DPEP2, ACSS2, PIEZO2, CREB5, FHL2, CD34, LFNG, GLT8D2, ADAMTS6, LRP2BP, FBN1, ATP1B2, DBT, MAN2A1, MAP1B, APOH, CXCL10, NDRG1, MTSS1, SYN3, CBLN3, FAM114A1, INHBA, LRRC71, GNG2, OSR2, SLC7A7, CSRP2, ACRBP, SEMA4G, KLF8, APLN, TMSB4X, LBH, ARNT2, VEPH1, PTGER1, EFCAB3, HAS2, SPARCL1, THSD7A, KRT15, RGS11, HGF, H2BC6, S100A1, FBLN5, TNFRSF25, HMGCS1, SLAMF8, CLDN9, PMVK, POSTN, H2BC8, RTL5, TM7SF2, SLC27A3, HVCN1, H3C4, H4C11, BCORL1, LRRC55, SCRN1, SV2A, RTP4, KRT13, CUBN, KRT7, ZMAT1, CSRP1, SYNPO2, CAPS2, POLN, DNASE1L2, COL5A2, HSF2BP, MYLK3, DGKA, H2BC4, TTYH1, NPAS3, PHYHIPL, MCAM, H1-4, PHYHD1, IRF7, APLNR, DPYSL3, NEXN, RBM20, HCN3, MECOM, PPL, RAB30, PARP14, ACOT11, GPR162, PSD4, CNGA2, S100A7A, GPR88, COL5A3, CASP14, TNFRSF18, TM6SF1, PRND, GBP2, PDE8B, STX11, ANGPT1, MX2, PAPPA, IL1RN, HYAL1, EPHB6, PTN, CYP11B1, DDIT3, TUBB2B, TG, ADCY3, FXYD3, GBP4, PLEKHA4, RAB3B, KCNN3, TSC22D3, RUBCNL, CLVS1, PLCB4, ITGB4, SCN2A, SCX, COXFA4L2, COL5A1, TDRKH, SAMD9L, IZUMO4, MBLAC2, COL1A1, TNC, COL11A1, VCAN, SMIM40, ABCA9, CCL17, SYNC, MAP2, DQX1, CYB561, PCDH19, KCTD14, ZBP1, CARNS1, APOL6, TCEA3, FHL1, LAMA4, PPP1R3C, SORCS1, IGF2, GP1BB, THPO, MN1, RNF144B

Column: PTR-40-6154-s001.xlsx-Sheet1-Unnamed_12
Genes (2196): MERTK, ORMDL1, CGAS, CEBPA, CDR2, PCNX4, NEU1, DIDO1, PPFIA4, NCKIPSD, SLC17A7, TEX14, SLC7A1, ENTPD6, FLCN, BANP, TAF4B, DDX56, QRSL1, SERTAD1, ACTR5, TAF1C, ELF1, MED6, RSPH10B, CDNF, AKT1S1, CYTH4, RIOX1, ARMC7, WRAP53, LRRFIP2, CEBPZ, CD93, DKC1, PSMD11, YOD1, SNX16, TSLIG3A, EREG, DCUN1D5, RBM48, AHCYL2, WFS1, BAIAP2, CLPTM1L, FNIP2, ANKRD33B, RRP9, PRDX1, CRCP, ANAPC7, TOMM20, PTGER4, SERPINI1, SPMIP11, ARC, BATF3, MYBBP1A, MYD88, LANCL3, OASL, NARS1, GIPC2, FLRT3, MMP13, BBLN, EEF1AKMT4, EEF1A2, ABCA6, TEDC2, PHB1, MAP3K8, NOMO1, EPC1, GPRIN2, ARHGAP22, GON7, LIG4, CELA3B, FAM220A, PSMD3, HNRNPC, SPX, YTHDF2, CD160, RCAN1, SNRNP40, POLR2A, MTMR10, PTGS2, COPRS, CLPP, NOP58, MPHOSPH10, HSPE1, FASTKD2, CREB3L3, ARFRP1, TIPARP, TNFSF13B, TMEM11, AATF, GATAD2A, SPRING1, MATK, PLA2G3, LTV1, NAA16, PRPF3, PFKFB4, SLC20A2, ATG4D, PSME3, ALYREF, ABCF2, PFDN4, GSTO1, PDZK1, CFAP53, MRM3, ATP2A2, PRPF4, YBX3, PECAM1, NKAIN1, OTUD6B, ASB6, GPR63, TBKBP1, NAA50, HSPA1A, VASH2, HPX, DGKE, PRMT5, STOM, TPRN, FPR2, COMMD4, TATDN2, TMEM255A, BACH1, S100A7A, IBA57, KCMF1, SINHCAF, ANKRD66, PRPS1, URM1, RAD23B, DUSP1, SLC7A6OS, UBXN8, ORC4, RNGTT, WDR81, UTP14A, DVL2, SAT1, NGDN, IL4R, FRAT2, NOCT, ETV4, SOCS6, SLC25A19, SLC7A11, IL20RB, CTSL, SCML4, ODC1, BEND6, VAC14, PIP5K1A, PARL, ZXDA, GPR35, TIMM17A, CYB5R1, LRRC24, NR4A3, OTULIN, PUSL1, RBM19, CD274, GNPDA1, HKDC1, CYP1A1, VMA12, MORC3, ATP13A4, U2SURP, NPPB, NCKAP1, SRPK1, CD9, NAPA, GCC1, F2RL1, ABL2, PSMD9, UPP1, SERINC4, FOSL1, ANKRD9, SLC1A4, DTNBP1, DNAJC2, CCT2, CTSB, SAXO4, PGD, NR4A1, RRAGA, ARL5B, KLHL15, ARFGAP2, CUL1, POLR1A, MFSD1, ATP6V1D, EXOG, MCM3, IER5, NAIF1, GNMT, REEP1, GNL2, RPP14, WFIKKN2, OIT3, NIP7, TMEM50B, NOB1, CREG1, TTC1, SPDEF, SLC5A3, KLF16, SEMA7A, NOP2, H2AC18, PLRG1, SLX9, CCT8, IL17F, WDR3, KRT14, SMCR8, FGF21, NIPA2, SLC35F5, CYB5A, FEN1, MRPS22, VGF, PCOLCE2, CFAP184, GLYAT, KRT10, ACTL6A, ACOT13, PIN1, TRMT6, BEND3, PRDM4, RHO, THUMPD3, PSMD8, FGF17, FOS, ITPRIPL2, ATP6V1C1, SLC1A2, LRRFIP1, ZSCAN20, CCDC51, GRPEL2, HAL, TADA2B, LIF, ABCF1, ZMYM1, EIF4E, ATP8A2, KTI12, S100A3, HSPA1L, UFC1, SIAH2, PSMC1, NCBP1, PSMC6, KRT5, PGAM5, GFER, P2RX7, HSPA4, UBTF, CEP57, ARL8A, PPP2R2A, GCLC, G3BP1, SOCS7, TIGIT, SAMD4B, LAYN, MAP3K2, ST6GALNAC2, MGME1, POLR1B, SFN, PHEX, CD72, OTUD4, REEP6, RTCA, GPATCH4, NIFK, TAGAP, WDR12, MOAP1, RHBDL1, BTNL9, POLR2H, SDC4, PIP4K2C, SGF29, PTPN5, ECM2, GSR, TEX2, ATF4, TREML4, PSMC3, FBXW10, TYMP, KLF11, LRRC14B, SLC12A9, HBEGF, CLNS1A, CALR3, PDHX, HSDL1, EIF4G1, PRR7, JMJD4, PPFIBP2, RENBP, NGF, SAC3D1, POP7, KLHL21, LAP3, JPH2, RPS19BP1, CCDC86, TOMM5, MNMIP1, CCDC116, PSMD5, TOB2, EXOC3L1, RBM45, PRKCZ, TMEM268, TECTA, PTPRE, CAMSAP1, EFNA2, TCF23, SLC23A3, CDKL3, SLC6A4, SPRY4, RPLP2, MORF4L2, EAF2, BTG1, GJB3, SELP, PSMA7, CIAO3, STRAP, TMEM183A, STX3, DYRK1A, TSPAN5, C1QBP, HNRNPM, TAF12, TLE4, TMEM232, PHETA1, FERMT3, ALKBH1, DUSP9, CCT6A, MBTD1, APEX2, SLF2, AKAP5, SLC26A6, GRHL2, AFG2B, USP14, NFE2L2, GMPS, CD300A, DHX37, B3GALT6, IL12RB1, TPST2, CBLL1, EGFLAM, DBR1, APOE, PTP4A1, SNRPA1, EVPL, COL4A4, LSM1, RHEBL1, APBA3, NOL11, BCAR3, SLC16A1, PSMB3, POLN, CFAP157, FDXR, PSMD6, OLR1, GALR2, SLC8A2, RHOF, UPK1A, RNASEK, MRPS2, GLMP, ATXN7L3, MLLT11, SLC19A2, TERF2IP, ERN1, PPP2R1B, SENP3, PPAN, ZNG1A, SNRNP48, NLN, SACK1H, CMTM6, MTRR, MEF2B, PBDC1, AFG2A, BEST2, BRAP, H3C4, PHLDA1, PYGM, BTN1A1, RPF1, CEP76, USPL1, ZBTB43, TXN, BAP1, PPP1R15B, CD53, NOP56, CHTOP, PARVB, NMNAT1, UFSP1, GET3, GGCT, RUNDC3A, SURF6, SDE2, NMD3, RNF183, SRCIN1, HYOU1, BRICD5, RLIM, UROS, GABARAPL1, RARS1, TXNRD3, PPP2CA, GDNF, NOL6, RELT, TMCO4, ICMT, APLNR, IMPG2, UTP14C, PTPN22, SLC7A7, NSUN2, ABITRAM, ETF1, NUDT6, CWC25, LCOR, LRP8, LENG1, CYBRD1, MFSD6, PAK1IP1, ITGB2, MCTS2, AARS1, RAB3IP, H2AC6, SLC15A4, FDX1, TARBP2, DNASE2, PACC1, PCTP, PWP1, UTP15, TAF13, GRIN3A, WDR74, ZC3H11A, RCC1, SLC66A1, SLC38A7, CBFB, GBA1, ABTB2, RNF8, SLC39A6, SCN11A, TAF7, MSMP, MFSD8, BCL7B, ERCC3, KCNJ14, TEN1, GTF3C4, KATNA1, FZD3, XPOT, ACSBG1, SLC25A26, ABCE1, RPA1, POR, CD300LB, SLC6A8, DUSP12, LAG3, PSMD7, RNF115, RAD9A, CUZD1, DTX2, GPCPD1, UBE2O, TMEM132B, SLC6A9, SLTM, GRAMD1C, MAP3K11, KRT76, GTPBP4, TRIB3, WDR20, PNO1, XPO1, DDX31, KLHL41, PRPF18, COL14A1, MAPKAPK5, CSRNP2, TLCD2, RMP64, RPGRIP1, AASDHPPT, DEDD2, VEGFA, HSPH1, MAP1S, SLC41A2, MTA2, CRYBG3, HSPA1B, TDG, CSTB, BAX, MMD, TRIM27, HYAL3, NKIRAS1, ABHD3, THOP1, KRTAP1-5, ANTXR2, CLCN5, TXNL1, RIOX2, GALNT10, POLR2F, ST6GALNAC4, TRAPPC10, MTFR1L, DCUN1D2, TEKT2, BUD31, NXT1, TENT4A, ZGPAT, ADRA2A, NOXRED1, WDR45B, EIF1, MRPL46, CNPY4, PSMA5, ELK4, MTDH, ATP6V1F, WRAP73, WDR18, EEF1E1, YKT6, SIK2, PPIF, GP1BA, NTMT1, CCN2, ATP1B3, SMG5, RAB43, DHX38, SLC20A1, TALDO1, SEPHS2, STAR, LPIN2, LCP1, SMYD4, RCC1L, SRXN1, SCO2, MRPL22, PSMC2, NKAPD1, GLUL, PLCB2, PPP1R10, GRHL1, TOLLIP, UBQLN4, ZBTB11, CHCHD4, BAG1, ABHD4, DCAF13, EIF4EBP1, VWF, YARS1, EEIG1, SMG1, ZDHHC18, TBC1D15, CCN1, CCNL1, CTR9, ZFP36, TNFSF9, MPZL3, TXNL4B, LRRC8B, ARID5A, NDUFAF4, GSTA1, PRRG4, DPH2, AMFR, ITPA, TUT1, TDRP, SNX30, TRAF1, LRFN4, PPP1R2, DPP7, CDKN1A, SRSF7, PIH1D2, MSANTD4, BRI3, NQO1, CHML, NOC3L, SNRPD3, TEX30, HCCS, GTF2F2, KPNA1, EPB41, ARHGEF5, USB1, PTRH1, SEPTIN1, GTPBP6, PWP2, SWT1, ABCC1, PTCD3, ETV3, ALKBH4, CMTR2, PLCXD2, BAIAP3, PPTC7, MEP1A, SIPA1L3, PLET1, SLC35F6, UTP18, SLC10A3, FOSB, CCT5, SCO1, CAGE1, PRKRIP1, BOP1, TNNI3K, VWCE, NLE1, UMPS, DHX29, METTL13, GFPT2, NOL10, FITM2, DNMT3L, JMJD6, CLP1, TMEM161B, PRKX, PPP1R3E, TTN, CSTL1, NFE2L3, ORC2, PIM3, ZBTB24, GADD45G, SNX8, GRAMD2B, PTTG1IP, CD68, EAF1, SRPRB, VAX2, LRRC8D, SPRY2, ATP6V1A, RAB33A, VPS33A, OLFM1, TRMT10A, RGS16, ITGB7, POLR1E, CCDC124, NMT2, ZFYVE26, ARHGAP44, USP28, SNU13, MREG, RRP8, CNDP2, ALKBH5, CCR1, ZXDC, SURF2, PHF5A, SLC8B1, THAP7, DNAJA4, NIM1K, DENND1B, IGHMBP2, GGPS1, ZBTB48, HSPA13, FXR1, WFDC3, ATG101, GET4, UPF1, TEX10, FXR2, COBLL1, QPCTL, EFNA1, SPHK2, RIPK2, BPIFC, B3GALT4, KIF5B, STIP1, PDPN, DDX21, CATSPERD, GHITM, CHD1, TRIT1, SMU1, CEP85L, BLCAP, PAIP2B, PPA1, DCBLD2, REV1, RRS1, ETS2, DDIT4, LAT, RRP15, VPS37B, BID, PHC2, SRGAP1, AKIRIN1, PPP1R14B, PTGES3, RILP, XK, ALS2, TCN1, RBM8A, ESD, UTP4, DEPDC7, ZNRF3, IL36G, CCM2, KBTBD2, LRRC59, BTG3, CDV3, MICU1, POLR3G, ZBTB6, MTF2, MFSD2A, NAA25, DUSP18, KBTBD6, TUG1, TNFRSF21, RNF151, POLR2D, FER1L6, CTSA, TBC1D24, GPATCH3, CNPY3, MAP1LC3B, SLC43A2, ATIC, SLC35B1, MLX, RETREG1, RNF225, MAFG, TAF1A, PPP2CB, STAB1, PLK2, MPP4, ABCB9, ABHD13, PCBP1, FZD8, TMED5, DOT1L, PSMA3, NAGPA, MOB2, SMN1, TRMT11, LINS1, GTPBP1, CHD5, CACYBP, CSPG5, RIOK2, FAM174C, ELP5, CNOT9, PIAS4, DIP2B, RPP40, MED18, UTP23, BCL10, SLC39A4, MUL1, SLC48A1, SLC5A8, CNPPD1, WDR4, MMP10, GDPD1, DYNLL2, PSMC4, HMGXB3, BMP2K, SLC2A1, THAP1, AKIRIN2, DUSP3, CCNF, METTL6, RBM47, KLK9, SPTY2D1, RRP12, BLOC1S4, MLF1, PMM1, SHLD2, IFRD2, KAT14, MFSD11, MFAP3L, RANBP2, ME1, MTHFD1, PIKFYVE, ERCC8, LRRC41, GPN1, RRAD, PLPBP, LAMP1, ZPR1, DNAJA2, SOWAHC, PRPF38A, RASSF5, PKDCC, OPTN, CABLES2, CXCL10, LIX1, WDR73, SMYD5, NAMPT, PSMB5, OSGIN1, PSMC5, CTDP1, LARS2, ZFAND2A, PIK3R5, CCDC174, USP20, PCF11, ATP6V0D1, SIRAL1, PPP1R3F, AGBL2, B4GALNT3, DERPC, UNG, MYLK2, ST13, DNAAF5, TOPORS, GSTO2, TFIP11, ALG1, NIF3L1, ST14, PLCD4, H3C15, JTB, LGALS3, ARHGAP27, HENMT1, RHPN2, ELOVL4, ORMDL3, PEDS1, FGFBP1, PHOSPHO2, GGA2, HGH1, NCOA3, CDC25A, TOR1AIP2, ELAVL1, METTL22, LEMD2, SYNPO2L, RND1, ZSCAN18, TAF6L, ANGPT2, C3AR1, BLOC1S2, NT5DC3, NDFIP2, RAB15, VCP, RPA2, STK17B, PHF1, SERPINE1, NUDT15, HMGA1, NSUN3, CTRL, LAS1L, CRABP2, NOL8, MSH6, TMEM267, NR1D1, MYO5C, KRR1, RUVBL1, ZNRD2, NUP50, PRDM2, DNAJA1, KCNN4, MAPK6, PFDN6, IL18R1, TBC1D10A, AVEN, TMEM192, TTLL7, GLA, MRPL16, RUMY1, GEMIN5, C1QTNF12, DGKD, RPS6KA2, HSPA4L, CIB1, MRPL12, PSPH, ERO1B, ZCCHC10, PSMD14, CSF1R, CHRNB2, AXIN1, PPCS, CCNE1, ATP6V0B, EIF1AD, ATP6V0A2, INTS14, KLHL11, HSPBAP1, ACSL1, ATG5, HSPA8, HNRNPAB, DNLZ, ARIH2, CACTIN, ITIH4, PRKAR1B, HSPB1, PYCR3, TMEM179, HHIPL2, UBXN4, POLR1G, GABARAPL2, STK4, H2AZ1, LARP4, IL18RAP, NHP2, FKBP4, PIGL, SGK1, ZSCAN12, COA7, CELSR3, GBE1, BLVRB, STK35, NUP98, SPTBN4, ACYP2, MYO1G, FBXL22, TFRC, CNBP, NUP54, BLTP3B, TMEM185B, MMP15, SNX11, NOL9, TRIM17, CTSW, POPDC2, TRIM66, CCNT1, BUD23, MED4, ADSS1, PEPD, UHMK1, MARVELD2, MIEF2, DHX8, GAK, GNA13, NASP, ABHD17B, ATAD3A, TRIP10, CHAF1B, OTUD3, UAP1L1, UBN1, PTGES2, PPAT, IVNS1ABP, HSP90AA1, GML, IFRD1, L3MBTL2, HNRNPLL, MTMR7, PEX12, SORT1, GP5, ADPRM, SMG7, RBBP8, PRMT3, CPSF4, NR1I3, SERPINF2, ARHGAP4, ITK, SLC35E4, RAB31, DNAJB9, SBNO1, LY96, VPS11, DOCK9, ZFP69, SERPINB2, SLC22A4, MXD1, SGMS2, GCH1, AGPAT5, CHCHD2, H2AJ, DNTTIP2, POLR1D, B3GNT6, PSMB2, EMILIN2, HMGA2, PSMA2, FAM53A, ZBTB2, MRPS18B, SAP30, UTP6, SLC25A5, GASK1B, ZFAND5, ZBTB40, LAT2, ALDH8A1, CPM, CEP43, KIF21A, ATF3, TOMM70, SAR1B, IPPK, HAPLN3, A3GALT2, PLXDC1, RANBP9, TMEM238, RNF128, RRAGC, KBTBD4, AARS2, VPREB1, TMEM236, ATP1A1, PLIN2, DPM2, HNRNPF, RORA, WFIKKN1, CPXM1, UCK1, SAYSD1, CCDC137, MIER3, YTHDC1, CHD7, PDZD2, SOCS1, CDK17, ATP23, KANSL2, FOXK2, MRPS7, ZNF697, INTS11, CCL25, GAREM2, KATNBL1, EIPR1, ELAC2, CNGA3, RIPK1, FOXJ3, H3C6, ZSWIM6, ZFAND4, SRFBP1, CSTF3, ATP6V1G1, CEP85, FBXO33, OTOGL, LARP1B, SUMF1, ATP6AP2, RNF185, GRWD1, ESAM, ABCC2, CD63, FAM50A, TRPV3, SKIL, NFKBIB, MED10, RASSF1, SLC25A38, SLC35D1, CARS1, APOH, COMMD8, LAMC2, SH3BP2, TFCP2L1, VPS26A, COLEC11, RNPS1, PEX16, SLC17A5, NFIL3, TRAF6, B4GALT7, TBCB, FAM171B, FNIP1, ABT1, LONRF1, MCF2L, MYRFL, MMP3, CBR1, MSH4, SFT2D1, LTA, CASKIN1, CERS3, RRN3, GPANK1, DDX54, NYX, KRT8, GPN2, RRP36, BRD2, WBP2, PSMA6, FAM180A, LOXL4, SLC4A7, CNBD2, CRY1, FBXO30, ZBED4, TMEM120A, COQ10B, DNAJC11, SLC16A13, OGG1, FRMD7, NOP9, MRM2, CYSTM1, CDCP1, HTR2A, NEK10, TGIF1, PLK3, ANKRD61, R3HCC1L, TFB2M, CHPF2, PAX3, AEN, TARBP1, LGSN, BTAF1, MYOM1, EIF4EBP3, DDN, HOATZ, LY6G5B, PPP1R15A, RAB20, TMEM158, UQCRQ, CNTF, PHAF1, KCTD20, GPS1, LSM3, RPP38, DLG2, SLC66A2, POLR3D, MRPL20, SUCO, PINX1, PARD6B, GRTP1, PRDX6, SLC19A1, RNF19B, RHEB, U2AF2, DDX27, ITPRID2, TUBA4A, HRH1, TRMT61A, HILPDA, PCGF6, KRT16, SLC11A1, HEPHL1, GOT1, HAVCR2, CCDC25, DDX23, CIAPIN1, RTN4IP1, WNK3, DDX52, IL33R, LHFPL2, GSTA2, STAC3, RASGEF1B, SLC35E2B, ALAS1, CARD14, ALOXE3, MCM10, GRPEL1, CCT7, ATP6V1H, H4C1, SH2D4B, EIF5, GDF15, PVR, NAV3, TRNT1, ENOPH1, VAPA, HSPBP1, PLEKHH1, ARV1, CLK3, NUDC, DNAAF2, TRIM69, KCTD19, PADI2, DNAH10, TMEM68, BROX, DOHH, PUS3, YRDC, FCF1, NECTIN4, SYT7, TGM3, PLEKHM2, HDC, ZWINT, COL7A1, SIN3B, DNAJB4, HAS1, GARIN1A, RAB5A, HPDL, RANGAP1, CNKSR1, POLR3E, EWSR1, ETHE1, EHD1, CCDC117, ATP6AP1, AAR2, SERPINA9, ARMC6, SYT17, ATG14, DNHD1, MEPCE, SBK1, NPC1, MED28, DUSP6, NAA80, YARS2, TENT5C, NRCAM, AZIN1, RNF11, U2AF1, FASTKD4, ZC3H8, TNIP2, ABI3, ADGRA3, HGSNAT, NR2C2AP, KDSR, ASGR1, TUB, SEZ6L2, CDK2AP2, AHCTF1, P2RY2, PARVG, TMA16, UBC, UTP20, GTF2E1, CERS2, CACUL1, RBM42, TMEM202, WDR89, TIMM13, UBQLN1, USP39, USP36, TBCEL, LMTK2, NUBP2, KIF2A, ZC3H12C, SLC25A33, MAPKAPK2, SAG, GNRH1, ATP6V0C, TTLL11, HSPA14, CLTA, ZBTB44, H4C8, ITPKC, GSTA5, RNH1, FASTKD5, HEXIM1, BOLA1, TMEM120B, FTH1, EIF3D, BYSL, SF3B6, DND1, SPNS1, NIPAL1, RUNX1, OSGIN2, UBE2A, LRRC58, MIEN1, RUSC2, SPG21, GTF2H1, INTS13, AVPI1, MOCOS, RBBP4, COX5A, TAMALIN, IRS2, RNMT, LSMEM1, FARSA, KBTBD8, PHTF2, TAF5L, TOR1A, CRYBA4, SAP30L, RBM38, HSD17B12, TIMM23, NABP1, RBBP6, IGF2BP1, CST6, DPF1, LYSMD1, GALNT7, RSRC2, SLC5A5, MEGF11, ELFN1, HSF1, NOP14, TTC27, KCTD13, TMPPE, TRIM36, MIS12, HOMER1, SUV39H2, FASTKD3, BRPF1, PNPLA2, SACK1E, TIGD3, ATP6V1B2, RBM27, MED8, EBNA1BP2, PRUNE1, AGRP, CTSK, DNAH6, GEM, UNC13D, YWHAG, PDE2A, DRC9, HIF1AN, ZBTB17, FBXL15, AFG3L2, PIM1, ADRM1, ATP6V1E1, WDR75, AHSA1, HEPH, NECTIN1, PIGW, MEX3B, IST1, NUP62, SERAC1, KLHL2, GADD45A, MRPL45, DNA2, MAST1, NR5A1, ZC3HC1, CCR7, TRIM16, ATF1, LZIC, MED17, SRM, UTP3, RAB11FIP1, POLR2G, EXOSC2, RPL7L1, SLC25A44, MYOM2, SSTR5, SETD1A, PDIK1L, OSTM1, EXOSC10, ANGPTL4, ZFPM1, TMC8, TAX1BP1, MAT2A, DLGAP1, ZMYND19, TUBB4B, BAG3, HSPB8, SLC31A1, GCLM, NMT1, ZC3H15, CTSD, WDR5, NR1D2, SNIP1, DDI2, MGAT1, VPS50, DIABLO, RABGGTB, ASPRV1, URB1, TXNL4A, TWNK, SLC39A7, WHAMM, TBL3, YPEL5, NOLC1, BNIP5, SHB, DYRK3, GTF2A1, ZBTB39, ECPAS, FAM185A, GDAP1L1, CDK9, EIF3G, TSR3, NOC2L, HSPD1, PREP, CPEB4, AK7, PHF13, COL6A5, PLEKHA3, CCT3, TIGAR, PSMB7, MAOA, VPS18, WDR55, OAZ1, SOD1, ZC3H10, FPR1, CDKN2AIP, CYTH2, MCM2, BHLHE40, RAN, PDE12, ZFR, HSP90AB1, EPS8, SAFB, FHDC1, ORAI1, MCRIP2, LBHD1, DUSP10, TIMM29, QDPR, USP7, HAGH, SKP1, REPS1, PDP2, LRP10, DCUN1D3, TRA2B, RPUSD4, NLRP3, MAGOH, MSH3, SLPI, SLA, SLC30A1, ACOT2, POP5, RSL1D1, PYCR2, RXYLT1, MTF1, IRX2, RND2, CCDC85B, PIGM, USP27X, HELQ, CTSZ, COX10, UBAP1, ZSCAN25, PGP, TSR1, CCNJ, EIF4A1, MDN1, SLCO4A1, RC3H1, ZNF418, LIN52, PLA2G4A, TXNDC2, MARCKSL1, RAMP3, CACNA1B, BRIX1, RETREG2, TMEM91, TOR1B, ASTN2, BDKRB2, RUVBL2, AMPD3, LLPH, HIRA, SMOX, ALPI, ERCC2, FLVCR1, UBE2F, DNAI7, RBM14, TXN2, PLB1, TNFRSF10B, PPARD, MRPS30, EDRF1, COMTD1, BCCIP, IFITM10, DCAF12, RETREG3, EID3, KLF5, PSMA4, SF3B4, ESCO1, HSPA5, TENT4B, PSMD4, CCNO, BTBD18, RDH13, EMC6, IPMK, HK2, SLC18A1, AMPD1, CHORDC1, DNAJB13, EIF6, MON1A, ARL8B, SIRT1, SDCBP2, DIS3L, PEX11A, SLC61A1, MED22, PPM1F, MED26, PGRMC1, PABPC1L, PIWIL2, MMP24, EIF4A3, SAE1, CBR3, HVCN1, USP24, CFAP300, NKRF, RCL1, ADGRF5, IER3, SHTN1, RANBP3, TOM1, PSMD12, FGF18, METAP1, DEGS1, RAB5IF, DUSP2, MACIR, TYW5, TIMM10, PDHB, PSMG3, UNC45A, RMC1, ARFGEF2, TBC1D2, TESK1, ZCCHC2, ORC1, STX1A, PSMB6, WIPI2, MRPL1, PPP1R8, DUSP4, BRF2, ELP1, NUP153, TESMIN, CFAP161, PRELID3B, EIF2B4, UBE2G2, MAFF, SRC, OPN3, CRYAB, PUS7L, SLC16A11, DDIT3, CD14, DCUN1D4, TOMM40, INTS12, NME1, IFI30, RWDD4, PPM1G, ADSL, GSTA4, CFAP74, CSNK2A2, NNAT, NECAP1, SH2D5, COPS8, BTBD10, MTRF1L, CDK3, SIMC1, ABCC4, PHKG1, CNNM4, RC3H2, WDR43, EIF5A, FAM169A, RBM18, JAGN1, CARNMT1, ATG9B, TSEN54, ZBED5, MTTP, ITGA7, TNFAIP2, GTF2F1, DNAJB6, SLC35E3, DNAJB1, DDX3X, CHKA, MBD1, RITA1, GAL3ST1, TMEM80, PSMD2, MRPL3, SEMA5A, SLC3A2, NKPD1, ELMO3, H2BC21, GLMN, NUFIP1, SHMT1, TNFRSF12A, QTRT2, RNF4, MKKS, ORAI2, OVCA2, CLN8, PSMA1, WAPL, EIF3B, SKP2, KNOP1, DNPH1, PHOSPHO1, LETM1, DBF4, ANGPTL6, RBM34, HDHD5, DUSP5, BAZ1A, EFNB3, SEMA4D, TRMO, PTDSS1, TRMT10C, TFPT, ZBTB9, SPSB3, BAMBI, PROCR, POLR2L, LIN54, SAXO2, SACS, CLN5, CIPC, EIF2S1, CPT1B, TUBB4A, PELO, MTHFD2, UVRAG, NOM1, PLAA, POMP, USP50, PLEKHG6, NUP35, ERCC5, HMOX1, AGGF1, TBR1, GPAT3, RHBDD1, DNAJB2, HEATR1, GALNT11, PFDN2, SLC35H1, PRPSAP1, CYCS, RBMX2, TOMM34, TMEM41B, JADE3, ACOX1, NHLRC3, CTPS1, PRTG, PDCD2, SLC35F1, BCL2L15, ANKMY1, HIC2, LAPTM4B, UBFD1, SLC5A6, METTL16, PTGR1, HECTD1, WRNIP1, GTF2E2, IMP4, PSMD1, FTL, ADI1, RBM15B, DDX24, SPRR1A, NUDT9, ARF6, TRUB2, TEAD4, DDX39A, RAB3B, KLHDC4, BRME1, GSS, RNF149, NPC1L1, UQCC1, INSIG1, NEDD4L, KPNA4, PRSS35, PLEKHB2, BNIPL, KCTD4, WDR46, RASGRP2, BLOC1S3, MAFK, PDCD2L, SERGEF, ITPRIP, ETV5, SQSTM1, PSMD13, LPIN3, FTSJ3, LYAR, NUPR1, M6PR, TXNRD1, GPAT4, MAP2K3, CSTF1, CMAS, SGPL1, EIF2B3, AIP, GLRX5, LYRM1, ATXN7L2, INO80E, TRMT61B, TLE1, BPGM, PCNA, GADD45B, HTATIP2, CDT1, MRTO4, GNL3, ADGRA1, USP31, SUMF2, GPRC5A, CEBPB, FBL, DGAT2, NPLOC4, GPR19, MYH11, SLC16A5, BSCL2, NOP16, E2F6, MLKL, INIP, ATG16L1, HSF2, MYO16, CERCAM, SHQ1, GCSH, SCAMP3, TSHZ1, ENTPD5, TMEM116, POMGNT1, IQCB1, PUS1, SLC16A10, DGCR8, UBB, MED29, FUCA2, TRMT44, SNRPB, PLEKHF2, CIART, CDC34, USP10, PLAUR, H2BC12, LGALS8, EPHA2, NFATC2IP, PSMB4, MYO19, DDX18, VAT1, CHAC1, CLBA1, GRK1, NUCLEOLIN, AMHR2, DHFR, NOA1, CDK5R1, CSRNP1, MROH6, MDM2, MANBA, USP37, SPRYD7, PLEKHS1, TMEM33, LRPPRC, POLE4, H2AC19, ERP27, OSER1, MAK16, NRG4, SMG8, GPC1, LCT, SLC38A2, THOC6, NUFIP2, SRPX2, PHF23, SPAG1, AMD1, TRIM37, LYSET, GSTA3, PHGDH, MSANTD1, FAM184B, MRPL47, SLC16A6, LYPD6B, LGR6, API5, GABPB1, LSG1, PRR13, CDC42SE2, PTGS1, PES1, SDAD1, MRPS6, MEMO1, RASGRF2, SLC25A25, RBM15, ARL4D, FLYWCH1, ACADL, GDPGP1, DIS3, ERRFI1, BPNT1, RCE1, IL1A, PRMT6, ABCB6, SET, GABRB1, CADM4, PRR18, POLR3A, EFCAB6, ZBTB21, ANKRD12, UBTD1, BAAT, MSANTD3, RIBC1, PITHD1, SMAD7, ESPNL, TMEM115, CAMK4
